Paper: PMC11508793
Source: Rummagene, which extracts columns of genes from supplementary tables. Genes are given as human symbols even where the study used another organism, and not in the table's order.

Column: ijms-25-11179.nxml-Table_4-Unnamed_0
Genes (138): ABL2 ACTA1 ACTB ADAM17 ALDH1L1 APEX1 ARHGEF1 ARID1A ARID1B ATP6AP1 ATP6V1B2 B2M BACH2 BCL2 BCL2L11 BCL6 BCL7A BCR BHMT BMP6 BMP7 BRCA1 BRCA2 BTG1 BTG2 BTK C1QA C1QB C1QC C1QTNF7 C1RL C1S C2 C3 C3AR1 C4BPA C5 C5AR1 C6 C6orf15 C7 C8B C9 CARD11 CBS CCNB1 CCND3 CCR2 CCR4 CD46 CD55 CD59 CD69 CD79B CD83 CD8A CD8B CD93 CDKN1A CDKN2A CFB CFD CFH CFHR1 CFHR5 CHD8 CHI3L1 CIITA CLU COL3A1 CR1 CR2 CREBBP CSMD3 CTLA4 CTSS CX3CR1 CXCR3 CXCR4 CXCR5 CYBA DEFB115 DNAH9 DTX1 DUSP2 DUXA EBF1 EBF3 EEF1A1 EML6 EOMES EP300 ERCC1 ERCC2 ERCC4 ERCC5 EVI2A EZH2 FAS FAT4 FCGR2A FCGR2B FCGR3A FLT3LG FOXO1 FPGS GADD45B GALNT12 GAPDH GGH GNA13 GNAI2 GSTA1 GSTM1 GSTT1 GZMK GZMM H1-2 H1-3 H1-4 H1-5 H2AC17 H2AC20 H2AC6 H2BC12 H3C8 HLA-A HLA-B HLA-C HLA-DMB HLA-DQA1 HLA-DQB1 HLA-DRA HNRNPU HSF1 ITPRID1 NOD2 ZFTRAF1

Column: ijms-25-11179.nxml-Table_4-Reported_Prognostic_Value_1
Genes (110): CXCL8 CXCR2 ERCC3 HTR2B HVCN1 ID2 IFNGR1 IL10 IL12A IL12B IL13 IL16 IL17A IL17F IL1RN IL2 IL2RG IL4R IL5 IL6 IL7R IRF4 IRF8 ITPKB JUN KMT2C LGMN LIG4 LRRC7 LRRN3 MAP3K11 MASP2 MBD2 MBL2 MDM2 MEF2B MEF2C MGMT MIF MKI67 MLH1 MSH2 MTHFD2 MTHFR MTHFS MTRR MUC4 MYC MYD88 MYOM2 NCOR2 NLRC5 NOTCH1 NOTCH2 NPM3 NR2F6 NR4A3 P2RY8 PDCD4 PIEZO1 PIM1 PLAU POU2F2 PRF1 PRKCB PRKCG PSMB5 PSMB8 PSMB9 RAD23B RAG1 RFX5 RHOA RHOH RPS9 S1PR2 SELE SERPING1 SGK1 SHMT1 SMAD1 SMARCA4 SOCS1 SORT1 STAT3 STAT6 TCF3 TCN1 TGFB1 TGFBR1 TGFBR2 TNFAIP3 TNFRSF14 TP53 TPTE2 TYMS UBE2A UNC5C USP44 VEGFA WRN XBP1 XPC XRCC1 XRCC2 XRCC3 XRCC4 YY1 ZFP36L1 ZNF608

Column: ijms-25-11179.nxml-Table_4-Unnamed_7
Genes (13): IGH IGLL5 IKZF3 IL3 KLHL6 MTR POU2AF1 PSMB1 RRAGC SLC19A1 TLE1 VMA21 ZFX

Column: ijms-25-11179.nxml-Table_6-Unnamed_0
Genes (98): ABHD6 ACTB ACTN1 AKAP12 AKIRIN1 AKT1 ALDH1L1 ANP32E ARFGEF1 ARPC2 ASAP2 ATPAF2 BCL6 BLCAP BLNK BNIP2 BRI3BP BTD BTK BUB1B C1S C3AR1 C4B CAV1 CBFA2T2 CCL19 CCL20 CCL3 CCL5 CCL8 CCNA2 CCNB1 CCNB2 CCND1 CCR1 CD101 CD19 CD2 CD34 CD3D CD4 CD47 CD5 CD6 CD68 CD69 CD7 CD8A CD8B CD9 CD93 CDC40 CDK2 CDKN3 CKS1B CRY1 CXCL1 CXCL12 CXCR6 DAAM2 DNAAF1 DUSP6 ELF3 EPHA1 EVA1B EZH2 FASTKD1 FCGR1A FCRLA FOXP3 FRYL GAPDH GEM GLE1 GMDS H2BC5 HMGB2 HSF2 IDH3A IDO1 IFITM1 IGBP1 IKBKG IL1R1 IL2 IL4 IL4R IL7 IL7R ILF3 INPP5B IRAK1 ITK JAK2 JUNB KLK10 SDC1 TNFRSF9

Column: ijms-25-11179.nxml-Table_6-Reported_Prognostic_Value_1
Genes (96): AREL1 BEX3 BLTP2 CD274 HAVCR2 IL32 KLRB1 KRT19 LAG3 LEF1 LGMN LIPA LPP LYN MAL2 MAP3K7 MAPK1 MARCO MED6 MED8 MLPH MMP9 MYC MZB1 NCF4 NEK2 NFIB NPDC1 NSDHL PAICS PBX1 PCLAF PDCD1LG2 PIM1 PLA2G2D PPP4R1 PRB1 PRH1 PTAFR PTEN PTGDS PTP4A2 PTPRB PTPRC PTPRF PTPRM RAB27B RANBP9 RET RGL1 ROCK1 RPS9 RRM2B SH2D1A SIRT5 SLC24A2 SLC7A11 SLCO2B1 SMAD1 SNX9 SOCS1 SOCS3 SPP1 ST14 STAT2 STAT3 STAT4 STAT6 TAB2 TAF12 TBK1 TCP10L TDRD12 TIA1 TIMP3 TLR5 TM4SF1 TMED7-TICAM2 TMEM70 TNFRSF14 TNFSF10 TNFSF13B TOP2A TOP2B TRIM37 TRPM4 TSC22D3 TSPAN7 TTLL3 TYROBP UACA UBQLN1 USP11 VEGFA YAP1 ZNF230

Column: ijms-25-11179.nxml-Table_15-Unnamed_0
Genes (9): CD34 FLT1 FLT4 KDR LYVE1 PECAM1 PROX1 VEGFA VWF

Column: ijms-25-11179.nxml-Table_17-Unnamed_0
Genes (21): CCL17 CCL19 CCL2 CCL22 CCL3 CCL4 CCL5 CFH CFHR1 CFHR3 CXCL10 CXCL9 EGF HGF IL10 IL13 IL2 IL4 IL6 SORL1 TNFSF13B

Column: ijms-25-11179.nxml-Table_18-Unnamed_0
Genes (8): BCL2 CARD11 CREBBP EP300 KMT2D PCLO STAT6 TP53
